Paper: PMC4022506
Gene lists read by software from the paper's tables and supplementary files (Rummagene). Names were converted to human gene symbols, whatever the organism studied; row order is not kept.

Column: pone.0096612.s003.xlsx-BRAF_gene_set-Unnamed_3
Caption: individual gene level (Figure 3A–B). The full list of CpG probes is given in **Table S2**  Differentially methylated genes of Cell communication and ECM-receptor interaction networks in BRAFV600E mutant primary melanoma samples. (XLSX)  Click here for additional data file
Genes (23): ITGB1 LAMB1 COL1A2 DES LAMC1 ITGB4 COL1A1 THBS2 THBS1 GJB2 COL6A1 KRT5 GP1BB VIM DSG1 SPP1 CD44 KRT13 TNC DSC2 ITGA2 ITGA6 KRT1

Column: pone.0096612.s002.xlsx-BRESLOW_THICKNESS-Unnamed_7
Caption: specific for the Breslow thickness, ulceration, metastatic capacity and histologic subtype are detailed in **Table S1**  Differentially methylated gene lists specific for the Breslow thickness, ulceration, metastatic capacity and histologic subtype in primary melanomas. (XLSX)  Click here for additional data file
Genes (47): MMP9 LCN2 HLA-DPA1 MCAM GP1BB CDK10 PKD2 MMP19 LTA IHH CDKN1A RAB32 CEACAM1 TNK1 DCC EPHA5 SLC5A5 SYK EPHB2 PTPRG AGXT KRAS MMP14 ERBB3 GABRG3 SLC67A1 MLF1 ASB4 NBL1 PI3 CXCL8 SEPTIN9 MATK COL1A1 TUSC3 CSF3R PLXDC2 HSPA2 TYRO3 GPX1 ADAMTS12 PLAAT1 EVI2A PDGFRA SPI1 GRB7 SEMA3A

Column: pone.0096612.s002.xlsx-METASTASIS-Unnamed_7
Genes (25): EPHA5 ADGRE3 SEPTIN9 PLXDC2 FANCE PKD2 KRAS CASP3 LMTK1 GABRG3 CXCL8 RAB32 WNT10B SLC67A1 SPI1 FGFR1 RASGRF1 FGF9 TYRO3 IL1RN MMP9 CEACAM1 MMP19 MMP14 IRF7

Column: pone.0096612.s002.xlsx-ULCERATION-Unnamed_7
Genes (50): EPHA5 MMP9 PECAM1 CSF3R MPO PALM2AKAP2 DCC HOXA5 TIE1 RAN SPI1 ERBB3 EPHB2 HTR1B CDK10 TP73 LCN2 MLF1 LTA TNK1 PGR PDGFRA TMPRSS4 EVI2A ADGRE3 SLC5A5 PKD2 HLA-DOB LCK PI3 CDKN1A CXCL8 SYK CTNNA1 ABL1 MMP14 E2F3 CEBPA MATK WEE1 C4B SPARC TYRO3 ERCC1 P2RX7 E2F5 SEPTIN9 MMP19 SLC67A1 EGF

Column: pone.0096612.s002.xlsx-HISTOLOGIC_SUBTYPE-Unnamed_7
Genes (46): DIO3 IL1RN DCC MAP3K1 HOXA11 MXI1 ELL RUNX1T1 ADGRE3 MST1R FZD9 SLC67A1 IRF5 NBL1 FGF9 RIPK1 PGR TFF2 MGMT SLC22A3 MMP14 CRIP1 CSF1R MATK CD81 HOXA9 LMTK1 LMTK2 TIMP3 GABRG3 TJP1 EPHB2 MMP19 FGFR3 SEPTIN9 IRF7 TNFRSF10A S100A12 KRT1 KIT POMC FGF8 LEFTY2 CXCL8 EPHB6 NOS3
